Paper: PMC7737376
Gene lists read by software from the paper's tables and supplementary files (Rummagene). Names were converted to human gene symbols, whatever the organism studied; row order is not kept.

Column: v1.xml-TABLE_1-Unnamed_0
Genes (10): HRAS KRAS NRAS NTRK3 PIK3CA PPARG TERT THADA TP53 TSHR
